Paper: PMC11477395
Source: Rummagene, which extracts columns of genes from supplementary tables. Genes are given as human symbols even where the study used another organism, and not in the table's order.

Column: ijms-25-10675.nxml-Table_2-Cytokines_pg_g
Genes (5): IL10 IL13 IL2 IL4 IL5
